Source: Rummagene, which extracts columns of genes from supplementary tables. Genes are given as human symbols even where the study used another organism, and not in the table's order.

Genes (1456): ITSN2, GRM2, BCAS1, SFXN3, SYT7, S1PR1, CACNA1B, LMTK3, PURG, RHOA, DOCK1, GNAQ, ARF3, EFR3A, MATN4, RRAS2, ERC2, LDHB, ATP13A1, DNAJB4, EPO, THY1, GPC4, DOCK10, CASKIN1, MAP2, GIPC1, NCAM2, RNF11, ENO3, NCDN, ATP4A, VCAN, SNAP91, MYO1C, ATP6V1G1, ABLIM3, CEP170B, WDR7, C1QTNF4, CTNNB1, MTHFD1, DNAJB5, OMG, NME1, CKB, EXOC7, MLF2, SYNPO, DNM2, AKAP1, KHDRBS1, MAP1B, GNAS, COX4I1, PABPC4, LZTS3, RAP2B, AHCYL1, CCT8, ARHGAP39, GRIN1, RP2, IL1RAPL1, IDH3B, CCT6B, KCNA1, SLC8A2, ARHGEF2, KRIT1, VPS35, CDC42, FAM131B, PEX2, ATP5F1C, NCKAP1, TDRKH, CAP1, STX12, RMC1, NDUFS3, PLEKHA6, ACAP2, ACTR3, PLPPR3, BRSK2, CDK5, ARVCF, DNAJA2, SYN3, PPP1R21, VPS16, AGAP3, EIF2A, CA4, RPN1, RASA4, ICAM5, FARP1, SLC25A13, JCAD, PITPNM1, SUCLA2, SUCLG1, FRMPD3, LZTS2, SLC25A5, GRK2, COPA, PCBP1, PALS2, RPS28, NDUFB10, GAS7, TOMM20, SEPTIN4, CORO1A, PGAM5, RPH3A, GDAP1L1, RAP1GDS1, HSP90AA1, NDUFB4, SACM1L, RAB3A, GPM6B, SYT3, ATP6V1E2, DLAT, ACTN1, ATP6V1B1, EFHD2, ATP1B1, FBXO6, DPP10, MAPK1, SPHKAP, CTBP1, CHMP4B, SLC4A10, LRRTM2, QARS1, CCT7, GABBR2, OLFM3, TAOK2, GNAI2, CACNB1, SPTBN2, RPL27, DCTN1, DNAJC13, JAKMIP2, PCDH10, APOOL, GLUD2, RPS24, KGD4, HDAC11, HOMER1, KALRN, NSMF, TRAPPC14, AGPAT5, ABI1, UPF1, ARL8A, UBB, RPS20, BIN1, CAPZA2, ACTR2, GNG12, HABP4, CCDC47, RAP1A, TRAF3, CC2D1A, FBXO2, UBE3B, KIDINS220, PA2G4, PGAM4, DHX57, JPH4, RPL23A, ABI2, RPL30, TUBA4A, MPP3, PLPPR4, JAKMIP1, SFN, ACAT1, LIN7B, ATP6V1B2, BAIAP2, DNM1L, LGI3, FMNL2, NRCAM, ALDOA, MCU, PIP4K2A, AGO2, SH3GL1, KIF3A, GNG3, MAP6, GRIA4, PAICS, KARS1, CAMKV, STX1B, TOMM70, GPRIN1, ATP6V1F, ACOT8, PEX10, TAOK1, DHX29, PPM1H, CDC42BPB, CYP46A1, SRC, SLC4A4, CYTH3, ATP5F1D, HIP1, VPS18, FLOT2, NRXN2, PPL, YWHAZ, PPP1CC, FAAH, ADD1, NONO, ATP1A3, NPTN, NRGN, ATP5PO, CKAP5, PDHX, KCNQ2, HAPLN1, STRN4, TP53I11, PYM1, MYO1D, MAP2K1, BRSK1, SLC4A7, MPP1, LINGO1, EMD, EXOC6, STX16, STUM, DHRS7B, DMWD, RPS14, ACTG1, FKBP1B, PLXNA1, ARPC1A, HYCC2, UCHL1, SDCBP, STOML2, SSR3, RAB14, DDX17, SCCPDH, NDUFB9, SYT5, APOO, CLASP1, LANCL1, NDUFB3, LANCL2, MTX3, RALA, HSPA8, AP3S2, EXOC6B, UQCRC2, BRINP1, GAK, CDK12, EFR3B, PNKD, DOCK9, LDHA, DGKZ, HADHB, GPX4, KIF5C, ATP2A1, SLC27A4, SLC12A2, ATXN2, DIRAS2, GNB4, STXBP5, ELFN2, STX1A, TRIM3, SMC1A, CSNK1E, AP3M2, GPD2, PTPRD, ROCK2, PLPP3, PAK1, CCT3, DPYSL4, DNAJA3, RPS13, TAMALIN, RALGAPB, GNG7, BCR, BAALC, C1orf198, RAB11B, COBL, CACNA1E, KCNB1, CAMSAP3, FAM120A, RAPH1, GNB3, RPS15, GUCY1B1, NDEL1, CHCHD3, SSBP1, ITPKA, GABRA2, NIPSNAP1, CCDC92, YWHAE, AIFM3, KIF2C, SEPTIN10, ATP6AP1, MICU3, CNTN6, VIM, ASTN1, CTNND1, CAMK2A, GRIA3, SCFD1, CHRM1, CACNA2D2, DCTN4, DLGAP3, KIF2B, PRKAR2A, ATP6V0A1, REEP5, TMOD2, SNX27, CNTN1, PPP2R1A, TAGLN3, MTCH1, VDAC1, ADGRV1, ENPP6, PPP1R12B, ATP2A2, ADGRA1, RASA3, BCL2L13, HSP90AB1, ABCD2, FXR1, YWHAB, CEP170, VSNL1, EIF4A3, LRRFIP1, PRKAR2B, ALPL, CAMK2D, DOCK3, ATP6V1D, GABRB1, LSAMP, EPHA4, MTARC2, NDUFS6, TMCO1, PRICKLE2, GLS, B3GALT6, FKBP8, ELAVL4, YTHDF1, PTN, PRKCE, PDE8B, TMEM163, CDH11, GNAZ, CLTC, GPC1, CACNB4, SLC12A5, ABHD12, ATP6V1H, LY6H, GABRA1, GRM5, AGAP2, AMPD2, CTTNBP2, AGK, MARK4, YARS1, MFN2, C2CD2L, RPL36, PPP2R5E, AFG3L2, HNRNPA1L2, REEP2, SLC17A7, CLCN6, CSNK1D, DLGAP2, ERBIN, GABRB2, CARMIL1, KCNA2, CRACDL, RASAL2, GRK6, PLEKHA7, ATP2B3, CDK18, SYT2, PAM, NAT14, SH3GL2, GAP43, DHX15, GPI, PRKG2, SLC25A11, CCT6A, OCIAD2, COXFA4, COX7A2L, AQP4, MGLL, PSMD14, TUBB2B, ABHD6, DOCK7, HSPA4L, TPM1, ARPC3, ANKRD34B, SRGAP3, TIMM44, RGS7, SORBS1, PRKAR1A, GNB5, BCAS3, NIPSNAP2, MTFP1, KIF5B, SEPTIN9, ASTN2, PTPRT, FMNL1, LAMTOR1, UQCRFS1, BTBD17, MYL12B, NUMB, NF1, PKP4, COX5B, PCDHGC5, YWHAG, KCNIP4, INA, PLXNC1, LRRC57, OLFM1, RGS20, EMC2, ATP1A4, MLEC, SPECC1, CEND1, NCALD, PRKAR1B, ACADVL, BLOC1S2, GABBR1, PTPRZ1, MYCBP2, NAV1, DLG4, ANK2, PRPH, LMO7, MYH9, TRIM46, PPP3CB, ELAVL3, SH3KBP1, RAB1B, CCSAP, OPA1, EXOC4, NOMO1, CCDC127, HECW2, GNAO1, GRIP1, BCAN, DHX30, RIMS1, ILDR2, HAPLN3, PRKACB, AFDN, PREB, KIAA0930, IST1, DNAJA1, WASF3, ANK1, SERBP1, CFL2, BDH1, NEGR1, VDAC3, CCT4, GDAP1, HAX1, MYH14, MFF, DST, PRRT1, NGEF, DMTN, EPN2, FRS2, LRP1, PHB1, CYTH2, HSPD1, CRIP2, TAMM41, PLXNA4, SMPD3, NOMO3, PAK5, LPCAT4, PPFIA1, RPL19, RAB11FIP2, FAM107A, GIT1, ARPC5L, SFXN1, PRPS1, EEF1B2, EIF4G3, NEO1, ATP1A1, CNP, RPL23, WNK2, EPS15L1, DNM3, SPIRE1, PITPNM2, EPDR1, IPO4, ADAM23, RTN1, TUBA1A, ACTN4, CLTA, CALM2, NDUFA9, MARK3, FMR1, CYB5R3, STXBP1, RIMBP2, IGSF21, ARPC4, EMC8, FSCN1, UBE2V2, SLC27A1, DLG2, SND1, GABARAPL2, BASP1, PRR36, RPL38, PSMD2, TBC1D24, KPNA1, ZDHHC8, GLIPR2, CDH2, TIMM13, EEF1A1, DDOST, DCTN3, NBEA, ACTR1A, BSN, EEF1D, CCNY, NAPA, SEC61A2, VPS13A, KIF2A, HPCA, LSM11, TUSC3, ANK3, ACTN2, TUFM, RPS10, NDUFV1, FARSA, RGS9, ALDOC, RAB3B, CNTNAP2, TRAPPC9, PABPC1, RDH14, DAPK1, FECH, EVL, CYTH1, DES, KIAA1549L, RASA4B, GNA13, GPRIN3, VPS41, ATP2B2, EXOC3, HSD17B4, TMX2, RPL8, SEPTIN6, ARF1, RAB5C, SEPTIN3, CSPG5, CCT2, CORO1B, CORO2B, MDH1, PEX5, ENO2, NCLN, STUB1, DCTN2, SYN1, MAP7D1, CLSTN1, RTN4, SEC24C, SARM1, RIMS2, HCN1, TMOD1, ITPR2, OLFM2, EPRS1, ACSL1, SRPRA, DSTN, CLIP2, ARFGAP2, OGDH, H1-2, SLC3A2, RPL6, SDHB, CAPZB, SORBS2, AUH, RAB3C, VAMP2, VAMP1, ATP5PD, GRIA2, PGAM1, CDC50A, CLASP2, MPP2, CNKSR2, GFAP, PLD2, HOOK3, IPO5, NTNG2, TUBB4B, DNAJC6, UNC13C, GNAL, TPPP, TJP1, RPS19, INPP4A, SLC25A1, PRAF2, FSD1, SLC2A1, NCKIPSD, COX6B1, CTNNA1, TPGS1, OPA3, GAS2L1, DAGLA, NDUFA10, INPP5A, CACNG3, DPM1, TWF1, PACSIN3, JUP, RAB6B, CDIPT, RHOG, LASP1, STX7, PPFIA3, OGDHL, RMDN3, MTCH2, KCTD12, CDC42BPA, SV2A, VPS45, CALCOCO1, BCKDK, WASF2, GRIN2D, EPB41L1, STRN, CELF2, PPP1CA, ADGRB3, YES1, HDLBP, MTCL3, PRDX2, KTN1, NDUFS2, ATP1A2, IDH3A, ERLIN1, TOM1L2, HACD3, VAMP3, CRTAC1, DDX1, DZANK1, YKT6, MAG, ENAH, DHRS4, UBASH3B, RAB1A, PDHA1, AGAP4, NTM, MYO5A, MAP7D2, CHMP6, ALYREF, CAMK2B, ADGRB2, YWHAQ, MIB2, DLGAP1, GNA14, KCNAB2, SPATA2L, ATP9A, HSD17B8, AGAP9, CTTN, SEPTIN2, YTHDC2, ATAD3A, SNAP23, FMN2, RAB11FIP5, IGSF9B, WASL, PPP1R9A, LIN7A, EMC1, ATP6AP2, NDUFS1, APOE, RBX1, SLC1A2, CNTN2, ADAM11, RAB3GAP2, KCNA3, ATAT1, RPL3, PEAK1, MAP9, DYNC1I2, NDUFS7, NLGN3, DGKE, VAPB, PDE2A, ELMO2, DBN1, MICAL3, AP1B1, CYB5B, JPH3, HADHA, C2CD4C, TUBB2A, EEPD1, ABHD16A, RPS5, TMEM109, ACLY, PI4KA, FNBP1L, MTFR1L, SIRPA, ABR, SYT11, LRRC7, NDUFB8, PPID, DCUN1D3, NECAB2, GUCY1A2, ITPR3, KCNAB1, DCLK1, RGS8, HSPA5, GK, NRXN3, RPL26, NDUFB6, PRKCG, SCAI, SYBU, ANKRD63, SHFL, ATP1B2, PEX3, SNAP25, EMC10, PLLP, ACTR1B, MAP7, PSMB6, PPIB, RAPGEF2, KCND2, NLGN2, ATP5ME, PTPRS, NFASC, QKI, SLC7A11, CYLD, HP1BP3, SLC25A18, AAK1, UBA1, SIRPB1, TMED10, ARHGAP33, ARHGAP21, ATP6V0D1, TCP1, APPL2, ZBTB11, DPYSL2, SHANK2, G3BP2, SAMM50, GCN1, PRDX5, RAC1, HSPA1L, ELAVL1, DLG3, RGS7BP, ATP2B1, TPRX1, MCCC1, RAPGEF6, NEFM, TBL2, AP2S1, PCLO, GPHN, MAPT, CYC1, SGIP1, TPI1, TOM1, RPL10, HSPA12A, PCDHAC2, MAP1S, PLA2G4E, PLCB4, ADAM22, ATAD3C, CACNB3, CAPZA1, EXOC8, ALDH3A2, FLOT1, MOGS, VTI1A, SNPH, DAD1, SKP1, CORO2A, DGKB, CMTM4, SEC61B, AIFM1, DNAJB6, ALG2, ATP5PB, MTHFD1L, TRIM32, GRM3, DOCK4, DACT3, EPS15, CCDC88A, FAM171B, LYN, HCK, LGI1, DYNC1I1, UNC13B, ASAP1, SFPQ, TUBB4A, PEX12, PLCB1, DLGAP4, VPS29, CLMN, FXR2, ARFGAP3, DIP2B, KIF5A, MAP1LC3A, ARC, TRAP1, CAPN5, GNAI1, NDUFA2, AGAP5, RPS3, SEPTIN7, SFXN5, KCTD8, PRMT8, BEGAIN, CDK16, MYO18A, ATP8A1, PRICKLE1, CDK5R1, RAP2A, C1orf21, SLC6A1, GRIN2A, SIRPG, IQSEC2, PPP2R5B, DAAM2, TRAPPC3, NDUFB11, TUBA1B, GABRA4, HRAS, GOLGA7B, ARPC2, DCLK2, EIF4G1, BSG, CCT5, ASIC1, EHD3, GSN, GNA11, PALM, MAST3, AP2A2, TNR, HCN2, ATP5MF, CACNA2D3, KCNIP2, ATP6V1C1, KCNMA1, CDH13, BAG5, TVP23A, DDX5, PSMD7, KLC1, DDX6, NDUFA6, PEX14, PAG1, CAMSAP1, PACS1, POMGNT2, GLG1, ITM2B, CTNNA2, RIMS4, CKAP4, RAB5A, PRRT2, ROGDI, SEPTIN11, MYEF2, ARHGEF9, CLIP3, SYP, PLCL2, MACF1, PDE1B, PDPK1, DYNC1LI1, SPTB, NNT, CISD1, ATP5F1B, RPL5, CAMK2G, ADD2, NCAM1, FBXO41, RYR2, GFRA2, NDUFV2, DYNC1LI2, ATAD1, LRFN1, SHISA7, WIPF2, ATP6V1G2, PPFIA4, LRRC73, ATP2B4, FARSB, NAPB, PCBP2, H1-3, ZNF365, MCCC2, ARHGAP44, AP3S1, CLIP1, NUMBL, TIMM29, ABCB8, DMD, WASF1, WDR48, MYH11, ROBO2, CALM1, DNAJC11, DBNL, FAM171A2, HSPA9, EXOC1, TMEM214, HSD17B12, ZFPL1, TMEM35A, PHLDB1, RHOB, NRN1, LRRTM3, ARF6, RTCB, LLGL1, MAGI3, CNTN3, YWHAH, KLC2, CIT, WWP1, EXOC2, CLU, MYO6, RPS6, PRRC2C, VDAC2, APC, NSF, GAD1, HNRNPM, CRMP1, PLP1, SPEG, CORO1C, EZR, HSPH1, AP3B2, USP5, SLC25A22, KCNAB3, SEMA7A, RHOT2, NCAN, VPS9D1, ARHGAP32, EPS8, BRK1, IGSF8, GAPDHS, RPS16, TBC1D10B, TUBB, PDHB, LZTS1, AGAP1, GNB1, ATP12A, CTNND2, AP2M1, UQCRC1, HNRNPA2B1, PFKP, HIP1R, RBM14, KIF17, ATP6V1E1, MINK1, DTNA, DPYSL3, EPB41L2, ABLIM2, RASGRF2, NDUFA8, RARS1, GDI1, EEF2, SEPTIN1, PPP1CB, MYL6B, RGS12, OPCML, SHANK3, ARL8B, ATP5MK, SLC25A3, MBP, CASK, GNPAT, ELMO1, RPS8, RDX, SYNGR3, STRN3, DNAJC19, MTX1, PABPC3, SLC25A46, PFKL, RAB10, EEF1A2, AMPH, EMC4, MAOB, FAM120C, SLC25A12, SIPA1L1, MARK2, FMNL3, SEPTIN8, CADPS, NHSL3, WDR37, SHANK1, MAP6D1, PPP3CA, EHD4, CDH10, AP1S1, ZC2HC1A, RPS4X, RPL7A, NECAP1, VTI1B, ITM2C, ADGRB1, COX5A, TRPV2, SPTBN1, RAB7A, CAPRIN1, CS, ADD3, VPS52, NRXN1, PHB2, PNPLA6, SRPRB, LRRTM1, CDKL5, RPL4, NYAP1, VARS1, MLIP, CSNK2A2, VPS33A, DPP6, MYO1B, ACSL6, ARHGAP26, DMXL2, HAPLN4, ACBD5, YTHDF2, OGT, PPP1R1B, CPNE5, FUT8, DAAM1, RPS11, CALM3, IMMT, CACNG8, HNRNPA1, VANGL2, LETM1, GLUD1, PCDH7, SCN2A, TOLLIP, CLTB, ACAD8, HSPA2, H1-5, TMEM63B, ATP6V1A, GPR158, PKM, MAPRE3, GRIA1, PICALM, PRR7, RPS9, GALNT17, CSNK2A1, AP2B1, MYH10, LMTK2, TSG101, DDAH1, NDUFA13, LNPK, SYNGAP1, IQSEC1, ITSN1, CHCHD6, ARMC10, MAP4K4, WFS1, NT5DC3, ATP5F1A, NOS1, GABRA3, PLEKHA5, ADCY5, LIN7C, ACSL3, MAP1A, SBF1, MAOA, ARF5, AJM1, DNM1, TJP2, THSD7A, VCP, VPS39, MTDH, SORCS2, DYNC1H1, PTPRF, RPL14, PRRC2A, MYL6, DGKI, STX6, RAPGEF4, ERLIN2, IGLON5, MAPK8IP3, HSPA4, ADGRL2, SEPTIN5, SYNCRIP, MAGI2, CNTNAP1, DNAJB12, UFL1, TTC7B, TRIO, SLAIN2, NEFH, SRPK2, ADGRL1, RFTN1, PHGDH, EPB41L3, SLC1A3, DLD, PPP1R12A, FYN, ERC1, DLST, GPRC5B, PLEC, PTPN11, AMOT, HNRNPA0, RPN2, PSMC1, DLG1, PLPPR2, HOMER2, BRI3BP, DHRS4L2, CMAS, GNG2, ADGRL3, PSD, ANKS1B, PDE4B, EMC3, SPTAN1, ITPR1, CYFIP2, GNAI3, AP2A1, DECR1, DAB2IP, NAPG, PANX2, FLII, AGAP6, HEPACAM, KCTD16, GPM6A, IQSEC3, CACNA1A, HOMER3, TLN2, CAND1, SYT1, DNAJB1, GLUL, SLC25A4, RAB35, CADM4, RTN3, MAP4K3, SNAP47, WDR47, LRRC8C, HK1, MDH2, PPFIA2, RUFY3, IDH3G, PACSIN1, MOG, RYR3, KIF1A, GTPBP1, PFKM, LRRC59, AKAP5, NT5E, SYNE1, CHMP2A, MARK1, KPNB1, VAPA, GABRB3, EXOC5, FRY, SHISA6, MLC1, H1-4, MSN, MTMR1, ABCC8, SCN2B, SST, PYCR2, COX6C, SYNJ1, PYCR3, PURA, RTN4R, RAB8B, LRRTM4, PRDX1, LYSMD1, MPRIP, CDK17, RHOT1, RPLP2, ABCD3, AGO1, ATAD3B, L1CAM, LRRC8A, DDN
Column: pone.0046683.s010.xls-Table_S10-Unnamed_9

Genes (413): SNX2, PTK2, SEC31A, TMEM126A, NCKAP1L, ROCK1, PLCD3, CPNE6, HAPLN2, DCAKD, ACKR1, CBR3, ACP1, AASDHPPT, HGS, PPP1R7, SNX5, MARS1, UQCRB, FRYL, PDK3, SCIN, GLOD4, DUSP3, SNX9, TMEM256, SH3BP1, WNK1, C1QBP, KBTBD11, DGLUCY, NDRG2, STOM, TMEM245, ANXA11, TOMM34, MACROD1, NRAS, RRBP1, LRPPRC, TXNL1, VTA1, UBE3C, RIN1, LAP3, MRAS, CST1, WDR1, UBXN6, EIF2S1, ALDH16A1, DSP, NDUFA5, FDPS, HSPB8, PRKCB, USO1, HARS2, SEC13, EIF2AK2, STAT1, TBK1, CAPN1, FGG, PSMD11, TCP11L1, TRIM2, RASAL1, LIPE, PRMT5, FAM241B, PMVK, PRODH, COPG1, STIP1, SNTB2, FKBP15, BLVRB, AP3D1, SKIC2, ANXA1, RAP2C, GUK1, PBXIP1, DYNLRB2, SGCD, RAB5B, PTK2B, EIF4A2, AKR1A1, SLIRP, TSC2, TIMM50, MADD, VPS4A, AHSA1, GPSM1, C2CD5, TNPO1, DYNLRB1, SNX3, CRAT, STXBP3, KIF21A, PLXNA2, ARHGAP35, RAB21, EEA1, BAG6, PACSIN2, KIAA0513, AKR1C1, VCPIP1, XPO1, TBC1D17, NME3, DOCK2, CD9, TM2D3, SNX4, FGF2, PEA15, SHMT2, EPX, COG3, GOT2, OXR1, UBE4A, VAC14, GSTO1, SNTB1, DNAJB2, ARRB1, CYRIA, SEC14L2, PEX11B, USP14, AK5, CCDC93, ACSL4, CCDC22, CYB5R1, TNC, AKAP12, TBCD, ARHGEF7, ATL2, TALDO1, TPM4, AIP, RTN4RL2, NSFL1C, VPS53, DCX, EHD1, CSRP1, TPP1, STX4, C1QC, ATXN10, NHERF2, PGD, LIMCH1, HECW1, IQGAP1, SH3GL3, APPL1, SIRT2, NUDCD2, HSPB1, GSTK1, CDC42EP4, FAM171A1, LRRC40, ALDH7A1, G6PD, ARFGEF2, ACO2, PPIL1, RAP1GAP, FH, ALDH6A1, ANXA5, FIS1, MYO1F, B3GAT3, HIGD1A, ALDH5A1, NDUFA12, LIMA1, APOD, HSDL1, COQ10B, IARS1, TBCB, PLCG1, LCP1, SNX6, KIAA1549, LRSAM1, UBL4A, CAD, KIF20B, VPS8, CD59, IMPA1, DOCK5, CAPG, PARK7, PITPNA, STK38L, VCL, MVP, SARS1, CRYAB, SNX1, MAPRE1, CAND2, WDR91, EDARADD, ECI2, ACAA1, PLD3, CRKL, PLXNA3, MAP2K2, PTPN23, SCRIB, AK1, OLA1, FABP7, BAG3, PFN1, RIC8A, CSE1L, LMNB2, PC, GRHPR, TKT, RAB4B, DBT, EPB41, NAP1L4, PCMT1, SEC23A, PREX1, PAM16, SLC25A31, RANGAP1, PCDH1, AKR1C2, CRYZ, QDPR, PHYHIP, VPS51, POR, CAMKK2, TACC1, ALDH2, PLCD1, TUBG1, AP3B1, USP15, ARHGAP1, GSTM2, ANXA7, RAB3GAP1, HSDL2, GAPVD1, PDIA3, PIN1, TLN1, ATL1, HADH, SHTN1, NDRG1, GOT1, SBF2, FLNA, CMPK1, PCCA, NPTX1, AK3, ABCF3, ARCN1, KANK2, ANKFY1, FABP3, PRKRA, STRAP, AARS1, GGA3, PDIA6, STK39, PKN1, TFAM, IRGQ, PDE1A, THEM6, HSPA1B, CDK5RAP3, NME4, AHNAK, PEBP1, SCRN1, CA2, DARS1, MPO, PDXK, CMC1, RALGAPA1, PARP1, CA1, RAB18, TOMM40L, NDUFB7, ESYT1, MYO1E, MAPRE2, IDH2, HTT, CACYBP, SLK, LONP1, STK32C, TUBG2, PLGRKT, SLC4A1, SKIC3, WASHC4, CRYM, LRRC47, NPEPPS, ACTB, INF2, ACYP2, MARCKSL1, WASHC5, ESYT2, XPO7, ETFB, PRKCA, ACOT13, FASN, LGALS8, ALDH4A1, ATP8A2, CHL1, SRI, REPS2, GNL1, VAT1, CNDP2, NINJ2, AP1M1, FKBP4, PGK1, SNX12, PYGB, ATIC, CAMKK1, CAP2, USP9X, PDCD6IP, FGB, IPO7, CYRIB, HIBCH, MINDY4, SESTD1, TAGLN2, SGSM1, DDRGK1, PGM2L1, PRDX6, COASY, MPP7, PLPBP, MAPK3, PLEKHA1, PYGM, PDE8A, PADI2, AMER2, PIP5K1C, UBE2M, SH3PXD2A, EPB42, CPT1A, FN3K, PPP2R5D, C2orf72, GDI2, OXCT1, RELCH, GSTM3, CCDC124, C3, CYBRD1, UBR4, UGP2, HMOX2, AGL, MTSS2, ANXA6, SACS, SNTA1, ALDH1L1, TSC22D4, SAR1A, SH3GLB2, VGF, ANXA2
Column: pone.0046683.s010.xls-Table_S10-Identified_only_in_human_PSD

Genes (482): RPS9, GPRIN3, DGKZ, VTI1B, GALNT17, THSD7A, LRRFIP1, PPP1R12B, ITM2C, RAPGEF6, PITPNM1, MAP4K3, CCSAP, TPGS1, YTHDC2, MAP4K4, WNK2, FXR1, TIMM44, PCDH10, RRAS2, AGO1, CDK5R1, HNRNPA2B1, ITPR2, IL1RAPL1, KHDRBS1, TRAPPC14, MATN4, GABRB2, DACT3, NHSL2, DNAJB5, PRICKLE2, CHMP2A, GCN1, CHRM1, EPS15, HSD17B8, DAPK1, FAM171B, ABCC8, ARVCF, LZTS2, PLD2, BDH1, ELAVL3, MAGI3, DHRS4L2, GTPBP1, RIMS4, MTFR1L, NDUFA6, MAST3, ACAP2, KCNIP2, CMTM4, MLF2, PLEKHA7, MTMR1, FAM131B, HCN1, UNC13C, DPP10, LSM11, ADGRV1, KCND2, SYBU, ABHD12, C1orf21, CNTN6, APOO, DZANK1, MGLL, FAM120C, NRGN, CARMIL1, UNC13B, PDE8B, OPA3, MARK4, GUCY1B1, AIFM1, RPS6, PEX12, NUMB, PLXNC1, KCNA3, PITPNM2, NHSL3, IPO4, RALGAPB, LNPK, OLFM3, ASTN2, RMC1, USP31, PLA2G4E, VPS41, RAP2A, NTNG2, SYT3, ARC, MAP9, ZDHHC8, LRRTM2, DHX57, PTPRT, KCNAB3, CACNA1E, CYB5R3, ROBO2, PRRC2A, PCDH7, RNF11, CLMN, FNBP1L, TBL2, ARF6, SSR3, CACNA1A, RPL10, FRY, ILDR2, CCDC47, ACSL1, PALM2AKAP2, SPATA2L, TAMM41, SLC7A11, CLIP1, PEX10, YTHDF1, EPS8, BLOC1S2, JCAD, SHISA6, PPM1H, STX6, ATP6AP2, DNAJB12, SST, DAGLA, FAM171A2, KCNMA1, NLGN3, GAD1, ATP9A, PDE1B, FBXO6, PRMT8, PA2G4, PLPPR2, HABP4, HAPLN3, MAP7D2, H1-2, B3GALT6, NDEL1, THY1, STRN3, PYM1, RGS19, TMEM63B, VANGL2, SEC61A2, ADGRA1, GRK6, DHX15, SNAP23, CCDC92, EMD, OLFM2, ARHGAP32, EMC3, TRIM46, PURG, FECH, CYP46A1, UBE3B, RPL21, TMEM109, GABRB3, ATXN2, ADAM11, HAPLN4, SNAP47, CTTN, ITPKA, RAB11FIP2, TIMM29, SPHKAP, CYC1, RASA3, PDE4B, PRKG2, GFRA2, LRRC8C, GNB3, ARL8B, FUT8, NECAP1, FMR1, BAALC, PAM, TMEM163, CDIPT, DOCK7, SFPQ, CELF2, EPDR1, TMEM35A, HDAC11, DHRS7B, TOM1, IGLON5, ZFPL1, BRI3BP, PYCR2, COBL, PTN, STRN, PAK5, DGKI, CLCN6, SMC1A, PANX2, TIMM13, AMOT, KRIT1, CAMSAP1, ATP6V1B1, PLPPR3, SCN2A, CSPG5, SERBP1, RGS7BP, ELAVL1, SLC4A10, DGKE, SEC61B, TRPV2, ITM2B, NRXN2, TMED10, ACTG1, HOMER3, CHMP6, MTX3, HRAS, RPL11, EIF4G3, POMGNT2, GABRB1, ADGRB2, INPP4A, HYCC2, RPS15, HEPACAM, S1PR1, SEMA7A, CACNA2D3, ARHGAP33, QKI, ATP6AP1, SYT2, NGEF, DHX29, IDH3G, GABRA3, PABPC3, TBC1D10B, ARPC5L, MIB2, EPN2, PACSIN3, WIPF3, JAKMIP2, LYSMD1, RPL19, EEF1B2, SYT11, MCU, BRSK2, BCAS3, ASAP1, GAS2L1, NBEA, ELMO1, LZTS1, NOS1, SLC6A1, RPS20, RPL5, HP1BP3, CLSTN1, KIF17, C2CD2L, MPP3, KCTD12, KIAA0930, SARM1, PEX3, SHFL, SLAIN2, GUCY1A2, UBASH3B, JPH3, CMAS, RAB3B, MLEC, ADGRB3, KCNA1, H1-3, RPL26, ZC2HC1A, NDUFB11, LGI3, TMEM214, PRRT2, OCIAD2, MARK3, PEX14, H1-5, EIF4A3, NSMF, KCNA2, CDH11, GRM3, ALPL, NDUFB3, SORCS2, GPM6B, ADGRL2, TENM4, VPS13A, ASTN1, HNRNPA0, GPM6A, RPS24, RYR3, CNTN3, MYEF2, PPP2R5E, H1-4, PPL, ASIC1, LRRTM1, LARP1, PEAK1, BRINP1, SMPD3, CDK12, EEPD1, SCN2B, EMC10, JAKMIP1, RAP2B, MAP1S, ADCY5, PRRC2C, PLCL2, CYB5B, KCNIP4, CTTNBP2, ARHGEF9, KCNB1, ACADVL, PEX2, CACNG3, CACNG2, YTHDF2, NONO, CACNA1B, CEP170, NYAP1, NAT14, AKAP5, PRKAR1B, LRRTM3, TAMALIN, VPS9D1, PICALM, EIF2A, CADM4, MAP7, AKAP1, TUBB, CDK17, KCNAB1, STX16, TP53I11, LPCAT4, NCLN, ABCD2, HAX1, RGS9, CAPRIN1, GAPDHS, RGS8, IGSF9B, MLC1, MLIP, SIPA1L2, GPC4, RPLP2, RGS12, LRRTM4, SDHB, DCUN1D3, CYTH1, ITPR1, JPH4, CACNG8, REEP2, ITPR3, ZNF365, ELAVL4, ENAH, CCDC88A, PSMD7, PRICKLE1, PPP1R1B, KIDINS220, DMD, TRAF3, ABHD6, NECAB2, TMCO1, WWP1, TDRKH, DDN, EMC8, RP2, ARL8A, G3BP2, TRIM32, C1QTNF4, VTI1A, INPP5A, GABRA2, BCL2L13, TUSC3, IDH3B, SKP1, SEPTIN1, ACAD8, CNKSR2, RGS20, CDC50A, GNAL, SLC4A7, FRMPD3, FRS2, PPP2R5B, GRIP1, RTN4R, ALG2, DDX5, CDK16, VAMP1, MCCC1, ATP6V1F, AGO2, YKT6, LRFN1, NT5DC3, RIMS2, NAV1, MICU3, HCN2, RPS23, PAG1, RPL27, SH3KBP1, PEX5, NDUFA8, ANKRD34B, TMX2, SPEG, PREB, FAM120A
Column: pone.0046683.s010.xls-Table_S10-Identified_only_in_mouse_PSD

Genes (62): CYRIB, PHGDH, VSNL1, PLP1, SNX1, UBE2V2, DCTN1, AP1S1, ENPP6, DPYSL3, TRAP1, OGT, CKB, TUBB4B, POMGNT2, DYNC1LI2, DPYSL2, KIF1A, NME1, CRMP1, LRRC47, FSCN1, YWHAH, STXBP1, TOLLIP, ACO2, PACSIN1, RAB1A, NAPB, COX5B, GLIPR2, MSN, VPS45, EEF1A1, CAND1, NHERF2, DNM1L, FLOT1, RPL38, SDCBP, HSP90AA1, PIP4K2A, GDI1, CADPS, PDIA3, LDHB, PAK1, EIF4A2, RRAS2, VIM, GFAP, TPPP, HSPA2, UQCRC2, ATP1B2, MAPRE2, FLOT2, UBA1, TUFM, AP3B2, ENO2, STUB1
Column: pone.0046683.s010.xls-Table_S10-Unnamed_33

Genes (83): CAMK2G, LRRC73, MINK1, DLGAP1, ITSN2, IQSEC2, DLG3, HSP90AB1, MDH1, PPFIA4, PPP1CC, YES1, CACNA2D3, NTM, SORBS2, EPO, LZTS3, CIT, DPP6, SEPTIN5, DLG1, TVP23A, STRN, ACTN1, NUMBL, GFRA2, BRSK1, ADAM23, SH3PXD2A, RASAL2, CDKL5, SHANK2, SEPTIN10, LY6H, PKP4, LMTK3, NRXN3, FXR2, LGI1, FBXO41, AGAP2, GRIN1, GRIA2, SHISA7, KIAA1549L, BTBD17, AIFM3, ANKS1B, GRIA3, RIMBP2, SEPTIN4, SYNGAP1, BEGAIN, ERC1, OPCML, RIMS1, EXOC2, PRKAR1A, PALM, GPHN, DLGAP4, CACNB4, ELFN2, SYT7, RPL6, GRIA4, DLGAP3, DBN1, GRIN2A, SHANK3, PURA, ADGRL3, DLGAP2, PLPPR4, GABBR2, DLG2, AAK1, ERC2, SLC8A2, MYO5A, HOMER1, KALRN, MARK2
Column: pone.0046683.s010.xls-Table_S10-Unnamed_41

Paper: PMC3465276 (part 3 of 6)
